Paper: PMC13805534
Gene lists read by software from the paper's tables and supplementary files (Rummagene). Names were converted to human gene symbols, whatever the organism studied; row order is not kept.

Column: v1.xml-Table_1-Gene
Genes (12): CRYAB, DSC2, FHOD3, GLA, KCNH2, LDLR, LMNA, MYH7, SCN5A, TGFBR2, TNNC1, TTR
